Paper: PMC7894441
Gene lists read by software from the paper's tables and supplementary files (Rummagene). Names were converted to human gene symbols, whatever the organism studied; row order is not kept.

Column: KVIR_12_1882775.nxml--Gene
Caption: using the comparative Ct method. The primers used in this study are listed in **Table 2**  Primers of real-time PCR used in this study for genes detectionsTLR1TLR2TLR3TLR4TLR5TLR6TLR7TLR8TLR9TLR10
Genes (10): TLR1 TLR10 TLR2 TLR3 TLR4 TLR5 TLR6 TLR7 TLR8 TLR9
